Paper: PMC11906892
Gene lists read by software from the paper's tables and supplementary files (Rummagene). Names were converted to human gene symbols, whatever the organism studied; row order is not kept.

Column: 41467_2025_57823_MOESM1_ESM.pdf-1-Protein
Genes (11): DDX21 DDX3X EEF2 HNRNPM HNRNPU HSPA9 LMNA SFPQ TOP1 ZER1 ZYG11B
